Gene lists read by software from the paper's tables and supplementary files (Rummagene). Names were converted to human gene symbols, whatever the organism studied; row order is not kept.

Genes (31): GCKR, CASP8, KCNN3, PCLO, FLACC1, ARFGEF3, EVA1C, RASA3, ZNF512, PTPRD, C6orf15, GPN1, LIAT1, ARID5B, MAGI2, PPIE, ADAMTS9, GALNT16, IBTK, NYNRIN, CNTN5, STK10, ASCL4, SPATA31H1, EPB41L4B, LIPA, PRELID3B, PLD5, ASIC2, RORA, TNFRSF8
Column: NIHMS389433-supplement-1.docx-0-GENE
Caption: We found no evidence of PTSD-associated population substructure within the VA-sample ancestry groups (see **supplementary materials**)

Paper: PMC3494788
